Gene lists read by software from the paper's tables and supplementary files (Rummagene). Names were converted to human gene symbols, whatever the organism studied; row order is not kept.

Genes (496): AADAC, ACKR2, ADAMTS16, ADAMTS19, ADAMTS5, ADAMTS8, ADGRA1, ADGRF4, ADGRL3, ADH1A, ADH1B, ADH1C, ADH6, AGR2, AGR3, AGTR1, AKR1B10, ALK, ALOX15, ALPI, ALX3, ALX4, AMHR2, AMIGO3, ANGPTL4, ANGPTL7, ANKRD1, ANKRD30A, AOX1, AQP4, AQP9, AREG, ARL14, ARL14EPL, ASTN1, ATP6V1B1, BARX1, BARX2, BCHE, BCL2L10, BEX1, BNIP5, BRINP2, BRINP3, BTNL3, BTNL8, C10orf105, C14orf180, C1QL2, C4BPA, C5orf46, C6, C7, CA12, CA8, CACNA1B, CACNG6, CADM3, CALML3, CAPN6, CBLC, CBLN2, CBLN4, CCDC187, CCDC33, CCKBR, CCL19, CD70, CDH22, CEMIP, CERS1, CES1, CFAP126, CFAP144, CFC1, CFHR1, CHRNA4, CHST4, CKMT1A, CKMT1B, CLDN1, CLDN22, CLDN3, CLPSL1, CMBL, CNTFR, CNTN3, COCH, COL26A1, COL2A1, COL9A3, COMP, CPB1, CPS1, CR2, CRHR1, CSF3, CSMD3, CST1, CST6, CTAGE15, CTNNA3, CTSE, CXCL1, CXCL6, CYP24A1, CYP39A1, CYP4B1, CYP4F11, CYP4Z1, DACT2, DCAF12L2, DEFB1, DKK1, DLL3, DLX3, DMRTA1, DMRTC1B, DOK7, DPP6, DPYS, DPYSL4, DRD1, DSC3, DSCAML1, DUOXA1, ECHDC3, EDIL3, EMILIN3, EMX1, EN2, EPB42, EPCAM, EPGN, EPHA5, EPN3, EPS8L1, EPYC, ERLN, ESRP1, ETNPPL, EVPLL, EYA4, F5, F7, F8A3, FA2H, FABP4, FABP6, FAM25C, FAM25G, FAT3, FBN2, FBN3, FCER2, FDCSP, FGF7, FGFBP1, FGG, FOS, FOSB, FOXA2, FOXD1, FOXE1, FOXL2, FRMPD4, FSHR, FXYD7, GABRA2, GABRA4, GABRA5, GABRB1, GABRB3, GAL3ST3, GATA5, GBX2, GDF1, GDNF, GJB6, GLI1, GOLGA8T, GPC3, GPR27, GPR87, GRID2, GRIK2, GRIN2A, GSG1L, GSTM1, H2AB3, H2AC18, H3C4, HAPLN1, HEPN1, HHIP, HKDC1, HOXA13, HOXB13, HOXB9, HOXC10, HOXC11, HOXC13, HOXD10, HP, HPR, HS3ST4, HSD17B6, HSD3B1, HSFX2, HSPB3, IBSP, IFNE, IGF2, IGF2BP3, IGFBP1, IGFL2, IGFL3, IGFN1, IGLL5, IGSF1, IL13RA2, IL26, IL6, INMT, ISL1, ISL2, ISM2, ITLN1, IVL, KASH5, KCNA1, KCNC1, KCNH5, KCNJ13, KCNJ4, KCNS1, KCTD4, KDF1, KIF1A, KIR2DS4, KLHDC7A, KLK5, KLK6, KLK7, KLK8, KRT13, KRT14, KRT16, KRT17, KRT35, KRT38, KRT4, KRT6A, KRT6C, KRT7, KRT80, LBP, LBX1, LCN2, LGALS12, LGR5, LHX1, LHX5, LHX9, LRP2, LRRC15, LRRC4B, LRRC55, LRRTM3, LTF, LY6H, LYPD6B, LYPD8, MAB21L2, MAOA, MAPK4, MAT1A, MC4R, MFAP5, MGARP, MGST1, MMP1, MMP12, MMP13, MMP3, MRAP, MROH2A, MS4A1, MT1A, MUC16, MYH1, MYH14, MYOC, NEFL, NELL1, NHERF4, NKAIN4, NKX2-5, NLGN4X, NLGN4Y, NLRP2, NMNAT3, NNAT, NPFFR2, NPHS1, NPIPA2, NPIPA8, NPNT, NPPB, NPR3, NPTX1, NPTX2, NPY, NR4A1, NR4A3, NRK, NTF3, NTNG1, NUTM2E, NXPH2, OCA2, ODAM, OGDHL, OGN, OR4N2, OVOL2, OXTR, PAH, PCDH20, PCK1, PCP4, PDIA2, PDZRN4, PEG10, PEX5L, PGAM2, PI16, PI3, PIGY, PKD1L2, PKHD1L1, PKP1, PKP3, PLA2G2A, PLD5, PLP1, PLPPR1, PODXL2, POF1B, POU3F3, PPP1R1B, PRAME, PRG4, PRPH, PRR15L, PRR9, PRSS2, PRSS8, PSAPL1, PTPRN, PTPRT, PWP2, RAET1G, RASD1, RBM11, RBP2, RBP4, RDH16, REEP1, REG1A, REG3G, RGL3, RIMBP3B, RNF182, RNF186, RNF212, RORC, ROS1, RSPO2, RSPO4, SAA1, SAA2, SAA4, SACK1A, SACK1B, SACK1E, SBK2, SBSN, SBSPON, SCARA5, SCEL, SCN7A, SCNN1G, SDK2, SDR16C5, SEMA3E, SERPINB3, SERPINB4, SERPINB5, SERPINB7, SERTM1, SFRP5, SFTPD, SGCG, SIGLEC12, SIK1, SLC12A8, SLC22A31, SLC26A9, SLC28A3, SLC34A2, SLC35D3, SLC39A8, SLC6A15, SLC6A3, SLC7A10, SLITRK1, SLITRK5, SLITRK6, SMPX, SORCS3, SOX11, SOX15, SOX6, SPANXB1, SPANXD, SPESP1, SPRR2A, SPRR2B, SPRR2E, SPRR2F, SPRR2G, STMN2, SULT1E1, SULT4A1, SVOPL, SYT10, SYT4, TAC1, TBC1D3C, TBC1D3D, TBL1Y, TBX20, TCEAL2, TCEAL5, TCF21, TDRD5, TENM2, TGM1, THBS4, TMEM125, TMEM130, TMEM132C, TMEM132D, TMEM179, TNNC1, TNNI3, TNNT2, TNNT3, TP53TG3D, TPSD1, TRIM50, TSPAN1, TSPAN8, TSPYL5, TUBB2B, TYRP1, UGT3A1, UPK1B, USH1C, USP9Y, VGLL2, VIPR2, VIT, VNN1, VSIG2, VSTM2A, VWDE, WFDC2, WNT10A, WNT2, XIRP1, YBX2, ZBED2, ZFP42, ZFP57, ZFR2, ZIC1, ZIC2, ZIC4, ZIC5, ZNF385B, ZNF536, ZNF676, ZNF804A, ZNF98
Column: 41467_2019_11415_MOESM6_ESM.xls-top_500_genes-MESO
Caption: in each tumor type and found that many developmental pathways were enriched (Supplementary Data **3**)  Supplementary Data 3

Genes (497): ACTL8, ADAMTS20, ADCY8, ADCYAP1R1, ADGRA1, ADGRB1, ADIRF, AFF2, AGR3, AJAP1, ALDH1A2, ALPP, ALX1, ALX3, AMH, AMHR2, AMY1B, AMY1C, ANKRD33, ANKRD66, ANTXRL, AOC1, APOBEC4, AQP12A, AQP12B, ARL14EPL, ARX, ASIC2, ATP12A, AZGP1, BANK1, BARX1, BARX2, BCHE, BEX1, BNC1, BNIPL, BPIFB3, BRINP1, C1QL4, C1orf87, C6orf15, C7, CACNA1E, CACNG6, CADM2, CADM3, CALHM3, CALML5, CAPN6, CAPSL, CASR, CCDC190, CCKBR, CDC20B, CDH12, CDH16, CDH18, CDH22, CDHR4, CEACAM6, CECR2, CEMP1, CFAP126, CFAP77, CFC1, CFTR, CGB2, CHRNA1, CHRNA4, CHST9, CIMIP1, CLDN10, CLDN16, CLDN19, CLDN22, CLDN6, CLDN8, CLPSL1, CNTFR, CNTN5, CNTNAP2, COL22A1, COL26A1, COL2A1, COL9A1, COLEC11, CPLX2, CRABP1, CRHR1, CRISP3, CRTAC1, CRYGC, CSAG1, CST1, CST2, CST4, CST5, CST9, CT45A1, CT45A10, CT45A3, CT45A5, CTCFL, CTNND2, CWH43, CXCL17, CXCL5, CYP24A1, CYP2A13, CYP4B1, DCAF12L1, DEFB1, DEFB126, DEFB4A, DGKK, DLK1, DLX6, DMBT1, DMBX1, DMRT2, DMRT3, DNAI2, DPEP3, DPP10, EDAR, EDN3, EEF1A2, EFNA2, EIF3CL, ELAPOR1, EPHA7, EPHX3, ESPNL, EYA4, F8A3, FABP4, FABP6, FAM216B, FAM81B, FBN3, FGF19, FGF3, FLG, FOSB, FOXA1, FOXA3, FOXD3, FOXE1, FOXI1, FOXL2, FOXN4, FREM2, FSTL5, FXYD4, GABRA3, GABRG3, GABRR1, GAL3ST3, GATA4, GATA5, GBA3, GCK, GFRA2, GJA8, GJB5, GLYATL2, GMNC, GP1BB, GPR12, GPR158, GPR15LG, GRIA2, GRID2, GRIK3, GRIN2A, GRP, GSC, GSTA1, GSTM1, H2AC18, H2AC7, H2BW1, HAPLN4, HLA-DQA2, HMGCLL1, HMGCS2, HNF4G, HOXA10, HOXA2, HOXA3, HOXA4, HOXA5, HOXA7, HOXA9, HOXB5, HOXB6, HOXB8, HOXB9, HOXC10, HOXD1, HOXD3, HP, HPGD, HPSE2, HTR1E, HTR2C, HTR3A, IFITM5, IGF2, IGF2BP3, IGFL1, IGLON5, IMPG2, INA, IRX3, IRX5, IRX6, ITIH6, ITLN1, JPH3, KCNB2, KCNJ16, KCNK9, KCNQ5, KIF1A, KLHDC7A, KLK5, KRABD1, KRT12, KRT13, KRT14, KRT16, KRT4, KRT6A, KRT6B, KRTAP2-3, KRTAP4-1, LCN10, LCN8, LGALS7, LGALS7B, LGR5, LHX1, LIN28B, LINGO2, LIX1, LMO3, LPA, LRP2, LRRC26, LRRC3B, LRRC55, LRRTM1, LRRTM4, LY6D, LY6G6C, LY6G6F, LY6K, LYPD2, MAGEA11, MAGEA4, MAGEC1, MAGEE2, MAL, MAP3K19, MC4R, MEI4, MEOX1, MGAM2, MGAT5B, MKRN3, MLC1, MMP10, MMP12, MMP7, MOGAT2, MROH2A, MS4A15, MS4A8, MT1A, MT1G, MT1H, MUC15, MUC5AC, MUC5B, MUCL1, MUSTN1, MYBPHL, MYH6, MYL7, MYO3A, MYOCD, MYOD1, MYT1, NEFH, NELL1, NKAIN4, NKX2-5, NKX2-8, NKX6-1, NLRP2, NLRP7, NOTUM, NPIPA8, NPIPB15, NPY, NPY2R, NR0B1, NR5A1, NRG3, NTF3, NTS, NXF2, NXF2B, NXPH4, OBP2A, OBP2B, OLFM3, OLFM4, OR2L13, ORM1, OSTN, OTOP1, OTX1, PADI3, PAEP, PAX2, PAX9, PCDH20, PCK1, PCP4, PCSK2, PDCL2, PDYN, PGA3, PGA4, PGA5, PGAM2, PGR, PHOX2A, PI3, PIGR, PITX1, PITX2, PKHD1, PKHD1L1, PLA2G2A, PLAC1, PLEKHS1, PLPPR1, PNOC, PON3, POPDC3, POTEE, POTEF, POU6F2, PPARGC1A, PPP2R2B, PPP2R2C, PRG2, PRKCG, PROK2, PROKR2, PROM1, PRR18, PRSS33, PSCA, PTCHD3, PTH2R, PTPRT, PVALB, PWP2, RBFOX1, REG1A, REG3G, RHOXF2, RHOXF2B, RIMBP2, RIMBP3B, RIMBP3C, RNF212, ROS1, RSPO1, RSPO3, RTN4RL1, RXRG, S100A7, S100A7A, SAA1, SAA4, SACK1B, SAMD11, SBK2, SCGB1A1, SCGB1C2, SCGB1D1, SCGB1D4, SCGB2A2, SDR16C5, SEMA3E, SERPINA5, SERPINB2, SERPINB7, SFRP5, SFT2D3, SIX1, SIX3, SLC13A2, SLC18A3, SLC44A5, SLC5A1, SLC6A13, SLC6A15, SLC7A10, SLCO1B3, SLITRK2, SLITRK6, SLURP1, SMIM24, SORCS1, SOSTDC1, SOX11, SOX2, SPAG11B, SPAG6, SPESP1, SPMIP6, SPOCK3, SPRR2F, SST, SSX4, SSX4B, STAC2, STAR, STOML3, SYT8, TBC1D3C, TBC1D3D, TBX20, TCEAL5, TEKT1, TENM1, TENM3, TEX15, TFAP2A, TFF3, TKTL1, TLX3, TMEM100, TMEM132C, TOX3, TP53TG3, TP53TG3B, TP53TG3C, TP53TG3D, TP53TG3F, TPD52L3, TPSD1, TRDN, TRIM43B, TRIM55, TRIM71, TSPAN8, TSPEAR, TTC29, TTYH1, TUBA4B, TUBB2B, TUBB4A, TYRP1, UGT2B17, UNC5A, UNC93A, UPK1B, USP17L11, VCX, VCX3A, VIT, VSIG2, VSTM2B, VSTM2L, WDR72, WSCD2, XAGE2, ZFP57, ZFR2, ZIC1, ZIC2, ZIC4, ZIC5, ZNF280A, ZNF560, ZNF676, ZNF679, ZNF729, ZNF750
Column: 41467_2019_11415_MOESM6_ESM.xls-top_500_genes-OV
Caption: in each tumor type and found that many developmental pathways were enriched (Supplementary Data **3**)  Supplementary Data 3

Genes (496): A2ML1, A4GNT, ABCC8, ABCG8, ACTL6B, ADCYAP1, ADGRG7, ADIPOQ, AGMO, AKR1B10, ALB, ALPI, ALPP, AMBP, AMIGO3, AMTN, AMY1C, AMY2A, ANGPTL7, ANXA10, ANXA8, ANXA8L1, APCS, APOA1, APOA4, APOB, APOBEC1, APOBEC2, APOC3, AQP12A, AQP12B, AQP2, AQP5, AQP8, ARHGAP40, ARX, ATOH1, AXDND1, B3GNT6, BEX1, BPIFB1, BRS3, BTNL3, BTNL8, C11orf86, C12orf56, C14orf180, C4BPA, C6, C6orf15, CA4, CA9, CACNG4, CACNG6, CALB2, CALHM3, CALML5, CALY, CAPN9, CAPZA3, CARTPT, CBY2, CCDC190, CCK, CCL14, CCL15, CCL17, CCL19, CD19, CDH17, CDH22, CDKN2A, CDSN, CEACAM18, CEACAM5, CEACAM7, CEL, CELA2A, CELA2B, CELA3A, CELA3B, CELF3, CFAP126, CFC1, CGB2, CGB5, CGB8, CHGA, CHGB, CHIT1, CIDEC, CIROZ, CLC, CLCA1, CLCA2, CLDN18, CLDN22, CLPS, CLPSL1, CNTFR, COL11A1, COL17A1, COX6B2, CPA1, CPA2, CPA6, CPB1, CPLX2, CR2, CRCT1, CREB3L3, CRH, CRISP2, CRISP3, CRP, CRYBA2, CST1, CST6, CT83, CTAGE6, CTRB1, CTRB2, CTRC, CTRL, CUZD1, CXCL13, CXCL17, CXCL5, CYP24A1, CYP26A1, CYP2C9, DCAF12L1, DCANP1, DDX3Y, DES, DHRS9, DKK1, DKK4, DLK1, DMBT1, DPP10, DQX1, DSG3, DUOX2, DUOXA2, EGF, EIF1AY, ELF5, EN2, EPHA8, EPYC, ERP27, EVPLL, EVX1, F11, F8A3, FABP1, FABP4, FABP6, FAM177B, FAM25A, FAM3D, FCER2, FCRLA, FDCSP, FER1L6, FEV, FEZF1, FFAR1, FGA, FGB, FGF19, FGG, FGL1, FIBCD1, FOXD4L3, FOXI1, FOXJ1, FSTL5, FXYD2, G6PC2, GABRG2, GABRP, GAD2, GC, GCG, GJB5, GJD2, GKN1, GKN2, GNG13, GNGT1, GOLGA8O, GOLGA8T, GP1BB, GP2, GPHA2, GPR119, GPR87, GRIA2, GRM4, GSTA2, GSTM1, GUCA1C, H2AB3, H2BC9, HAO1, HAPLN4, HAS1, HEPACAM2, HMGCS2, HMX3, HOXA10, HOXA11, HOXA13, HOXB13, HOXB9, HOXC10, HOXC11, HS6ST3, IAPP, IFNE, IGF2BP3, IGFBP1, IGFL1, IGFL3, IGLL5, IHH, INS, INSM1, IRX1, ITIH6, ITLN1, IVL, KCNH6, KCNJ16, KCNK16, KCNMB2, KCNQ2, KDM5D, KIRREL2, KLK1, KLK3, KLK5, KLK6, KLK7, KLK8, KLRC3, KRT1, KRT13, KRT14, KRT16, KRT20, KRT4, KRT5, KRT6A, KRT6B, KRT6C, KRTAP4-1, LBP, LEFTY1, LGALS7, LGALS7B, LGALS9B, LHFPL4, LHX1, LHX5, LOC102724197, LRRC15, LRRC31, LRRTM1, LRRTM3, LTF, LY6D, LYPD2, MAFA, MAG, MEP1A, MGAM2, MIA, MOGAT2, MS4A1, MSMB, MTNR1A, MUC15, MUC16, MUC17, MUC2, MUC4, MUC5AC, MUC5B, MUC6, MYBPC1, MYH7, MYO1A, MYO7B, NEUROD1, NHERF4, NKX2-2, NKX6-2, NLGN4Y, NLRP2, NMUR2, NOL4, NOXO1, NPBWR1, NPHS1, NPIPA2, NPIPA5, NPIPB15, NPSR1, NPY, NR0B1, NR1I2, NTF4, NTMT2, NTS, NTSR1, NUTM2F, NXF3, OLFM4, ONECUT1, ONECUT3, OOEP, ORM1, OTC, OTOP3, PADI1, PADI3, PAH, PAPPA2, PAX5, PAX9, PCSK1, PCSK1N, PCSK2, PDIA2, PGA4, PGA5, PGC, PHACTR3, PHGR1, PI16, PI3, PIGY, PIK3C2G, PIRT, PIWIL1, PLA2G1B, PLA2G2A, PLA2G2F, PLA2G3, PNCK, PNLIP, PNLIPRP1, PNLIPRP2, PPP1R1A, PPY, PRAME, PRB1, PRB2, PRKCG, PRPH, PRSS1, PRSS2, PRSS21, PRSS33, PRSS51, PSAPL1, PSCA, PSG4, PTCHD3, PTF1A, PWP2, RBPJL, REG1A, REG1B, REG3A, REG3G, REG4, RFX6, RGS6, RIMBP3B, RIPPLY2, ROS1, RPS4Y1, RTL1, RXRG, SACK1A, SACK1C, SCARA5, SCG3, SCGB3A1, SCGN, SCNN1G, SCRT2, SEMG1, SERPINA6, SERPINA7, SERPINB2, SERPINB3, SERPINB4, SERPINI2, SERTM1, SEZ6L, SFRP5, SH2D7, SH3GL2, SI, SIK1, SIM1, SIX3, SLC13A2, SLC13A5, SLC16A12, SLC17A4, SLC17A6, SLC18A3, SLC26A3, SLC26A9, SLC2A2, SLC30A8, SLC38A3, SLC39A5, SLC3A1, SLC44A5, SLC4A10, SLC5A7, SLC6A19, SLC8A2, SLC9A3, SLCO1B3, SLITRK1, SMOC1, SOSTDC1, SOX10, SOX21, SPINK4, SPOCK3, SPRR1A, SPRR1B, SPRR2A, SPRR2D, SPRR3, SST, SSTR3, ST8SIA3, STXBP5L, SULT1C2, SULT1E1, SYCN, SYNGR4, SYT4, SYT8, TBC1D3C, TBC1D3D, TBL1Y, TCL1A, TFF1, TFF2, TFF3, TINAG, TM4SF20, TMEM114, TMEM132D, TMEM179, TMEM196, TMPRSS15, TMSB4Y, TNFRSF6B, TNNI3, TNNT1, TRIM29, TRIM50, TRPV6, TTR, UCN3, UGT2A3, UGT2B15, UGT2B17, UMOD, UPK1B, USP9Y, UTY, VIP, VSIG1, VSTM2A, VWA5B2, WNT11, WNT7A, XKR7, ZBED2, ZFP57, ZFY, ZIC2, ZIC5
Column: 41467_2019_11415_MOESM6_ESM.xls-top_500_genes-PAAD
Caption: in each tumor type and found that many developmental pathways were enriched (Supplementary Data **3**)  Supplementary Data 3

Genes (494): ABCC11, ABCC12, ACSM1, ACTA1, ACTN2, ADAM2, ADAM7, ADARB2, ADGRF1, AFP, AGBL1, AGR3, AGTR1, ALB, ALOX15, ALOX15B, ALX1, ALX4, AMH, AMIGO3, AMPD1, AMTN, ANGPTL3, ANKRD1, ANKRD30A, ANKRD34B, ANPEP, AOC1, ARHGAP40, ARHGDIG, ARSH, ARX, ASIC2, ATF3, ATOH1, ATP12A, ATP6V0A4, ATP8A2, B3GNT6, BARX1, BMP5, BPIFB2, BRINP3, BRSK2, C12orf56, C19orf81, C1QTNF9B, C1orf87, C22orf42, C5orf46, C6orf118, CA10, CACNA1B, CACNG6, CADM2, CADPS, CALCA, CAPSL, CARTPT, CBLN2, CCDC169, CCK, CCL3L3, CD177, CD38, CDH7, CDO1, CDRT4, CDX2, CEACAM20, CEP15, CFAP126, CFC1, CGA, CHGA, CHIT1, CHRM2, CHRM3, CIMIP1, CKM, CLCA2, CLDN10, CLDN22, CLSTN2, COL10A1, COL11A1, COL22A1, COL2A1, COMP, COXFA4L3, CPB1, CPLX3, CRISP2, CRISP3, CRYBA4, CSF3, CST1, CST2, CTAGE15, CTAGE6, CTAGE9, CTRB1, CXCL13, CXCL14, CXCL5, CYP1A1, CYP4A22, CYP4F2, CYP4F8, DACT2, DAZ1, DAZ2, DAZ4, DCANP1, DDC, DDX43, DEFB126, DIO1, DIRAS2, DLX1, DLX6, DNAH8, DPYS, DYTN, EBF2, EEF1A2, EGR1, EGR3, EGR4, EIF5AL1, EN2, EPHA5, EPHA6, EPHA8, ERAP2, ERG, ERLN, F5, F8A3, FABP5, FAM216B, FAM3B, FBLL1, FCRLA, FDCSP, FGF12, FLG, FOS, FOSB, FOXB2, FOXD1, FOXD3, FOXD4L3, FOXJ1, FOXL2, FOXN4, FREM3, FRMPD4, GALNT13, GATA4, GBA3, GC, GCG, GCSAML, GJA3, GJB6, GLB1L3, GLDC, GLP1R, GMNC, GNG13, GOLGA8O, GOLGA8T, GP1BB, GP2, GPR158, GPX5, GRID2, GRIK1, GRIN3A, GRPR, GSTA1, GSTA2, GSTA3, GSTM1, GSTT2, GSTT2B, H2AC7, H2BC9, H3C4, H4C5, HABP2, HAO1, HAPLN1, HCAR1, HMGCS2, HNF1A, HOXC12, HOXC13, HOXC9, HOXD1, HPGD, HS3ST6, HS6ST2, HS6ST3, HSD17B6, HSPB3, IGFL1, IGFN1, IGLL5, IGSF21, IGSF23, IL1RAPL1, IL36RN, IL5RA, IL6, INSM1, ITLN1, JCHAIN, KCNC2, KCNG3, KCNH6, KCNH8, KCNMB2, KCNN4, KCNQ2, KCNS1, KDM4E, KLHDC7A, KLK11, KLK12, KLK5, KLRC4, KRT1, KRT14, KRT16, KRT20, KRT6A, KRT6B, KRT6C, KRT72, KRT75, KRTAP13-2, LCN2, LDLRAD1, LGALS7, LGALS9B, LOC102724197, LRRC31, LRRC7, LRRN1, LY6D, LY6K, MAG, MAGED4, MAGED4B, MDFI, MIPEP, MMP1, MMP12, MMP26, MNX1, MS4A1, MSLN, MSMP, MT1B, MT1E, MT1G, MT1M, MUC12, MUC13, MUC2, MUC5AC, MUC5B, MUC6, MYBPC1, MYH13, MYH2, MYH7, MYOC, MYT1, NCAPD3, NEFH, NEFL, NEFM, NETO1, NKAIN1, NKX2-1, NKX2-2, NKX6-1, NLRP13, NLRP2, NLRP9, NOL4, NPIPA2, NPIPA8, NPIPB15, NPPC, NPR3, NPY, NPY2R, NPY4R, NR4A3, NRG4, NTS, NUTM2E, NWD2, NXPE4, NXPH1, OGDHL, OLIG1, OLIG3, OOEP, OR10H1, OR2L13, OR51E1, OR51E2, OR51T1, ORM1, ORM2, OTP, OXGR1, P3H2, PAH, PAX1, PAX8, PCDH8, PCSK1N, PDIA2, PEBP4, PGC, PHGR1, PHYHD1, PI16, PI3, PIGR, PIGY, PIP, PITX2, PLA2G2A, PLPPR1, PNLIP, PON1, POPDC3, POTEB, POTEB3, POTED, POTEF, POTEG, POTEJ, POTEM, PPFIA2, PRAME, PRB3, PRG2, PRSS21, PSCA, PSG4, PTGFR, PTPN20, PTPRT, PWP2, RFPL2, RFPL3, RFX6, RGPD1, RIMBP3B, RLN1, RLN2, RNF186, RPE65, RPRML, RPS4Y2, S100P, SAA1, SAA2, SAA4, SAP25, SARDH, SCGB1A1, SCGB1D2, SELE, SEMG1, SEMG2, SERPINA11, SERPINA3, SERPINA4, SERPINB11, SERPINB2, SERPINB3, SERPINB4, SFRP5, SFTPA1, SHH, SHISA8, SI, SIGLEC12, SIK1, SLC17A4, SLC18A3, SLC22A3, SLC22A31, SLC25A48, SLC26A3, SLC26A4, SLC34A2, SLC38A11, SLC38A4, SLC44A5, SLC45A2, SLC6A19, SLC6A3, SLC7A4, SLCO1A2, SLCO1B3, SLITRK4, SLN, SLPI, SLURP1, SMCO3, SMIM22, SNAP91, SOHLH2, SOX10, SOX14, SPAG6, SPESP1, SPINK1, SPON2, SRMS, SST, SSTR1, ST8SIA2, STAP1, STMN2, SULT1C3, SULT4A1, SYT13, SYT4, TBC1D3C, TBC1D3D, TBX10, TBX18, TBX4, TCERG1L, TCN1, TDO2, TDRD1, TECTB, TEKT1, TENM1, TFF3, TGM4, TMEFF1, TMEFF2, TMEM132D, TMEM178A, TMEM191B, TNMD, TP53TG3D, TPSD1, TRIM49D1, TRIM49D2, TRPC7, TRPM2, TTC29, TTR, TUBA4B, TUBB4A, TYRP1, UCN3, UGT2B17, UGT2B4, UNC5A, UNC5D, VCX3B, VGLL3, VIL1, VSIG2, VSTM2A, WDR38, WFDC12, WFDC5, WIF1, WT1, XIRP1, ZBBX, ZFP57, ZIC2, ZIC3, ZIC5, ZNF385B, ZNF560, ZNF727
Column: 41467_2019_11415_MOESM6_ESM.xls-top_500_genes-PRAD
Caption: in each tumor type and found that many developmental pathways were enriched (Supplementary Data **3**)  Supplementary Data 3

Genes (496): ABCA8, ABCB5, ABCC2, ADAMTS20, ADCY2, ADH1B, ADRA2C, AGMO, AGT, AKAP6, ALDH3B2, AMIGO3, ANGPT1, ANGPTL7, ANO3, ANO4, ANO5, ANXA3, ANXA8, AQP4, AQP5, ARHGEF16, ARHGEF35, ARHGEF5, ARPP21, ARSI, ASB11, ATP1B2, ATP6V0A4, AZGP1, B4GALNT4, BAALC, BAAT, BBOX1, BCAN, BDNF, BMP7, BMPR1B, BRSK2, BTC, C14orf39, C1QTNF3, C7, CA14, CA8, CADPS, CALML3, CCDC8, CD5L, CDH1, CDH2, CDKL2, CDKN2A, CFAP61, CFHR4, CHRDL1, CHRM1, CHRM3, CHST9, CILP, CKMT1A, CKMT1B, CLDN1, CLDN14, CLDN22, CMBL, CMTM5, CNTFR, CNTN1, CNTN3, COBL, COL11A1, COL11A2, COL19A1, COL22A1, COL4A5, COL9A1, COMP, CRABP1, CRTAC1, CSAG1, CSMD1, CST1, CST2, CTAG2, CTAGE4, CTAGE8, CXCL1, CXCL14, CXCL5, CYP2J2, CYTL1, DAZ1, DAZ4, DCT, DDI2, DDX3Y, DDX43, DKK1, DLX6, DMKN, DMRT2, DMRTA1, DNAH9, DNALI1, DNASE2B, DNER, DSG1, DSG2, DSP, EDN3, EEF1A2, EFS, EGF, EIF1AY, ENTHD1, EPHA5, EPYC, ERBB4, ETNPPL, EVPL, EYA1, EYA4, F8A3, FABP4, FABP7, FAM133A, FAM178B, FERMT1, FIBCD1, FLRT3, FMN2, FOXE1, FOXL2, FREM1, FREM2, FSTL5, FXYD3, GABRA3, GABRA5, GABRB3, GABRG2, GAD1, GAGE1, GAGE12F, GAGE12G, GAGE13, GAGE2A, GAGE2E, GALNTL6, GAPDHS, GATA4, GDNF, GFRA3, GJB2, GJB6, GLB1L2, GLRB, GNGT1, GP1BB, GPC4, GPR27, GRIA2, GRIK2, GRIK3, GSTM1, HAPLN1, HAPLN4, HHATL, HNF4G, HOOK1, HORMAD1, HOXA7, HOXB13, HOXB9, HOXC12, HOXD13, HPGD, HS3ST5, HS6ST2, HSPB8, IL13RA2, IL1RAPL1, IL22RA1, IL36RN, INSC, IP6K3, IRF6, IRS4, IRX1, IRX2, ISL1, ISL2, ITGA10, ITIH6, IVL, JPH1, KCNA2, KCNH1, KCNJ12, KCNJ13, KCNN2, KCNS1, KCTD14, KDM5D, KIF1A, KIT, KLHDC9, KLHL13, KLHL14, KLK13, KLK6, KNDC1, KRT13, KRT14, KRT16, KRT17, KRT18, KRT19, KRT27, KRT4, KRT5, KRT6A, KRT6B, KRT6C, KRTAP19-1, L1CAM, LBX1, LCE2A, LCN2, LDHC, LGALS7B, LGI3, LGI4, LHX1, LIN28B, LINGO2, LMO3, LMX1B, LOXL4, LRCH2, LRP2, LRRC15, LRRC4B, LRRC8E, LRRTM1, LRRTM4, LTK, LY6D, LY6K, MAG, MAGEA1, MAGEA10, MAGEA11, MAGEA12, MAGEA2, MAGEA2B, MAGEA3, MAGEA4, MAGEA6, MAGEB2, MAGEC1, MAGEC2, MAGED4, MAGED4B, MAGEL2, MAL, MAL2, MAOB, MAP7D2, MAPK4, MAT1A, MCHR1, MDFI, MEGF10, MGAM2, MGP, MGST1, MID2, MKRN3, MLIP, MME, MMP1, MMP13, MMP16, MMP3, MMP8, MNX1, MORC1, MOXD1, MPZ, MRAP2, MSI1, MT1A, MUC15, MUC7, MYH13, MYO5B, NALF2, NAT16, NBPF4, NBPF6, NCAM1, NEFH, NEFL, NEFM, NELL1, NKX2-2, NKX2-4, NKX2-5, NKX2-8, NKX6-1, NLGN4Y, NMRK2, NPIPA2, NPM2, NPTX2, NR0B1, NRG3, NTNG1, NTS, NUDT10, NUTM2E, OC90, OCA2, OGDHL, OLFM1, OLIG1, OLIG2, ONECUT1, OR2W3, OR7A5, OR7C1, PADI1, PAEP, PAGE5, PCDH20, PCLO, PCSK1N, PCSK2, PDLIM4, PGAP4, PHF21B, PHKA1, PI15, PI16, PI3, PIGY, PITX2, PKHD1, PKLR, PKP1, PKP3, PLA1A, PLA2G2A, PLCB4, PLEKHA6, PMEL, PMP2, PNLIPRP3, POU3F1, POU3F3, PPARGC1A, PPL, PPP1R14C, PPP1R3C, PRAC2, PRDM13, PRDM7, PRIMA1, PRKG2, PRRT4, PRSS21, PRSS33, PRUNE2, PWP2, RBM11, RDH8, REG3G, RHCG, RHOD, RIMBP3B, RIMS4, RLBP1, RNF128, RNF175, RNF182, ROBO2, RPS4Y1, RSPO4, RTN4RL1, RXRG, S100A7, SALL1, SCEL, SCGB1D2, SCIN, SCRG1, SCUBE2, SDK2, SEMA3E, SERPINA3, SERPINA5, SERPINB2, SERPINB3, SERPINB7, SFN, SFRP1, SFRP2, SFRP5, SH2D4A, SH3GL2, SHISA2, SIK1, SLAMF9, SLC16A6, SLC35F1, SLC5A4, SLC7A4, SLITRK6, SLPI, SNAP25, SOSTDC1, SOX1, SOX2, SPATA18, SPATA31A1, SPATS1, SPESP1, SPRR1B, SPRR2A, SPRR2D, SPRR2E, SPRR3, SSX1, SSX2B, ST8SIA2, SULT1C2, SULT4A1, SV2A, SYT6, SYTL5, TBC1D3C, TBC1D3D, TCN1, TDRD9, TENM3, TEX15, TF, TFAP2B, TFF3, TFPI2, TMEM163, TMEM171, TMEM215, TMEM255A, TMPRSS13, TMSB4Y, TNNT1, TP53TG3, TP53TG3B, TP53TG3C, TP53TG3F, TPTE, TRIM29, TRIM48, TRPM1, TSPYL5, TTC39A, TTR, TTYH1, TYRP1, UCN2, UGT2B7, USP43, USP9Y, UTY, VAX1, VCX, VEPH1, VGF, VSTM2L, WNK2, WNK4, WT1, XAGE1A, XAGE1B, ZFP57, ZFY, ZIC1, ZIC2, ZNF280A, ZNF334, ZNF536, ZNF560, ZNF648
Column: 41467_2019_11415_MOESM6_ESM.xls-top_500_genes-SKCM
Caption: in each tumor type and found that many developmental pathways were enriched (Supplementary Data **3**)  Supplementary Data 3

Genes (495): A1CF, A4GNT, AADAC, ABCA12, ABCG8, ACE2, ACTL8, ADAMTS20, ADGRG7, ADH1C, ADRA2A, ADTRP, AKR1B10, ALB, ALDH3B2, ALDOB, ALPI, ALPP, ANPEP, ANXA10, APOA1, APOA4, APOB, APOBEC1, APOC3, AQP2, AQP5, ARHGAP40, ASB5, ASCL2, ATOH1, ATP13A4, ATP4A, ATP4B, AXDND1, B3GNT6, B4GALNT4, BAAT, BEX1, BEX2, BMP3, BMP7, BPIFB1, BTNL3, C11orf86, C12orf56, C4BPA, C5orf46, C6orf58, CA2, CA4, CA9, CACNG4, CADPS, CAPN6, CAPN9, CARD18, CARTPT, CBY2, CCK, CCKBR, CCL25, CDH16, CDH17, CDKN2A, CDX1, CEACAM18, CEACAM20, CEACAM5, CEACAM6, CEACAM7, CELA3A, CEMP1, CFC1, CGB5, CHGA, CHST4, CLCA1, CLDN18, CLDN2, CNNM1, CNTFR, COL10A1, COL11A1, CPA2, CPS1, CRABP1, CREB3L3, CRISP3, CSAG1, CSF3, CST1, CT83, CTSE, CXCL17, CXCL5, CYP24A1, CYP2B6, CYP2W1, CYP4F2, DACT2, DAZ1, DAZ2, DAZ4, DCDC2, DDX3Y, DEFA6, DEFB4A, DKK1, DLX3, DLX6, DMBT1, DMRTA1, DMRTA2, DND1, DPEP1, DRD1, DRGX, DSG3, DUOX2, DUOXA2, DUSP9, ECHDC3, EDN3, EEF1A2, EIF1AY, ELAPOR1, ELFN2, EMX1, EN2, ENTREP2, EPYC, EVX1, EYA2, F11, F5, F8A3, FABP1, FAM177B, FAM3B, FAM3D, FCGBP, FER1L6, FEV, FEZF1, FGA, FGB, FGF19, FGF20, FGFBP1, FGG, FIBCD1, FOLR1, FOXD1, FOXI1, FOXJ1, FREM2, FUT6, FUT9, GABRA3, GABRB2, GABRB3, GABRP, GABRR1, GAL, GAL3ST2, GAST, GATA5, GBA3, GC, GGT6, GJB5, GJB6, GKN1, GKN2, GNGT1, GOLGA6L6, GOLGA8O, GP2, GPA33, GPR143, GPR15LG, GRP, GSTA1, GSTA2, GSTM1, GSTT2, GUCA2A, GUCA2B, GUCY2C, H2AC18, HABP2, HAPLN4, HEPACAM2, HMGCS2, HORMAD1, HOXA11, HOXB8, HOXC10, HOXC12, HOXC13, HOXD13, HPN, HS3ST5, HS6ST2, HTR2C, IBSP, IGF2BP1, IGF2BP3, IGFBP1, IGFBPL1, INSM1, IRX2, ISX, ITIH6, ITLN1, KCNE2, KCNQ2, KCNS1, KDM5D, KIF1A, KLK10, KLK11, KLK12, KLK13, KLK15, KLK3, KLK6, KLK7, KLK8, KLRG2, KRT13, KRT14, KRT16, KRT17, KRT20, KRT23, KRT4, KRT6A, KRT6B, KRT6C, KRT7, KRTAP4-1, KRTAP5-2, L1CAM, LEFTY1, LGALS7, LGALS7B, LGALS9B, LGALS9C, LGR6, LHFPL3, LIPF, LMO1, LRRN1, LTF, LY6D, LYPD2, LYPD8, MAGEA1, MAGEA11, MAGEA12, MAGEA2, MAGEA2B, MAGEA3, MAGEA4, MAGEA6, MAGEA9B, MALRD1, MAP7D2, MAPK4, MAT1A, MEP1A, MGAM2, MIA, MMP3, MMP7, MOGAT2, MSLN, MSMB, MTTP, MUC12, MUC16, MUC17, MUC2, MUC4, MUC5AC, MUC5B, MUC6, MYBPC1, MYO7B, MYOC, NALF2, NAT2, NBPF4, NBPF6, NEUROG3, NKAIN2, NKX2-5, NKX2-8, NKX6-1, NKX6-2, NKX6-3, NLGN4Y, NLRP2, NMUR2, NOS2, NPC1L1, NPIPA2, NPIPA5, NPIPB15, NPSR1, NPY, NR1H4, NR1I2, OCA2, OGDHL, OLFM4, ONECUT3, OOEP, ORM1, ORM2, OTC, OTOP3, PADI1, PAH, PCDH20, PCDH8, PCK1, PCLO, PCSK1N, PDIA2, PEG10, PENK, PF4, PGA3, PGA4, PGA5, PGAM2, PGC, PGLYRP3, PHGR1, PI3, PIGR, PIK3C2G, PITX2, PIWIL1, PKP1, PLA2G12B, PLA2G2A, PLA2G2F, PLA2G3, PNLIPRP2, PON3, POTEE, POTEF, POU6F2, PPP1R14C, PPP2R2C, PRAME, PRAP1, PRKAA2, PRKCG, PRODH2, PRSS1, PRSS2, PRSS21, PSAPL1, PSCA, PSG3, PSG4, RASSF10, RBP2, REG1A, REG1B, REG3A, REG4, RFX6, RHOXF2, RIMBP3B, RIMS4, RNF186, RPRM, RPS4Y1, RSPO4, S100A7, SAA1, SAA2, SAA4, SACK1A, SCAND3, SCEL, SCGB2A1, SCGN, SEMA3E, SEMG1, SERPINA4, SERPINA6, SERPINB2, SERPINB3, SERPINB4, SERPINB7, SFRP5, SFTA2, SFTPA2, SI, SIX2, SLC13A2, SLC17A4, SLC26A3, SLC26A9, SLC2A2, SLC34A2, SLC35D3, SLC39A5, SLC3A1, SLC6A14, SLC6A15, SLC6A19, SLC7A4, SLC8A2, SLC9A3, SLCO1B3, SMOC1, SMPX, SMYD1, SOSTDC1, SOX14, SOX2, SOX21, SPDEF, SPINK4, SPRR1A, SPRR1B, SPRR2A, SPRR2D, SPRR3, SPTSSB, SST, SSTR5, SULT1C3, SULT1E1, SULT4A1, TAC1, TBC1D3C, TBC1D3D, TBX5, TCN1, TEX15, TFAP2C, TFF1, TFF2, TFF3, TINAG, TM4SF20, TM4SF4, TMEM151A, TMEM229A, TMPRSS15, TMSB4Y, TNFRSF6B, TNNI3, TNS4, TPSD1, TRIM29, TRIM54, TRPV6, TTR, UCN3, UGT2A3, UGT2B15, UGT2B17, UNC93A, UPK1B, USP9Y, UTY, VGLL1, VNN1, VSIG1, VSIG2, VSNL1, VTCN1, VWDE, WDR72, WFDC2, WIF1, WNT11, WNT7B, WT1, XPNPEP2, ZFP57, ZFY, ZIC2, ZIC5, ZNF280A
Column: 41467_2019_11415_MOESM6_ESM.xls-top_500_genes-STAD
Caption: in each tumor type and found that many developmental pathways were enriched (Supplementary Data **3**)  Supplementary Data 3

Genes (492): ABCC8, ACOT12, ACTBL2, ADAMTS14, ADCY8, ADGRF4, ADGRV1, ADIG, ADTRP, AGR3, AGTR1, AHNAK2, ALDH3B2, ALOX5, ANXA8, APOA1, APOE, AQP4, AQP5, ARC, ARHGAP36, ARHGAP40, ARHGEF38, ARL14EPL, ARSI, ARX, ASXL3, B3GNT3, BEX1, BIRC7, BMP5, BMP8A, BNC1, BRINP1, BRINP2, BTBD17, C10orf90, C19orf81, C1QL1, C2CD4A, C2CD4B, C8A, C8B, CA12, CA4, CACNG4, CADM3, CALB2, CALCA, CALCB, CAPN6, CAPSL, CARTPT, CATSPER1, CBLN1, CCL18, CCL20, CCL7, CCNA1, CD177, CD1A, CD207, CD70, CDH16, CDH2, CDH20, CDH22, CDH4, CDO1, CDSN, CEACAM6, CES1, CFAP126, CFB, CHGB, CHI3L1, CHIT1, CHL1, CHRNA4, CIB4, CILP, CLCNKA, CLDN10, CLDN16, CLDN2, CLDN22, CNTFR, COL11A1, COL17A1, COL19A1, COL23A1, COMP, CP, CPAMD8, CPNE4, CRABP1, CRLF1, CRLF2, CSF2, CSF3, CSMD1, CST1, CST2, CST4, CST5, CST6, CUX2, CWH43, CXCL14, CXCL17, CXCL2, CXCL5, CXCL8, CYP1B1, CYP24A1, CYP2S1, CYP4F11, CYS1, DCAF12L1, DCSTAMP, DDX3Y, DDX43, DEPDC1B, DIO1, DMBT1, DMBX1, DMRT3, DNTT, DPP10, DPP6, DPYSL4, DSC3, ECM1, EDN3, EEF1A2, EHF, EIF1AY, ELANE, ELAPOR1, ELFN2, ENTREP2, EPHA10, EPHA5, ERAP2, ERVV-2, ESPN, ESPNL, EYA4, F5, F8A3, FABP4, FAM167A, FCER1A, FER1L6, FGFBP1, FIBCD1, FIBIN, FLRT1, FN1, FOLR3, FOSB, FOXA2, FOXA3, FOXJ1, FRMD5, FUT3, FXYD3, G0S2, GABRA6, GABRB2, GABRB3, GABRG1, GABRG3, GALNT5, GAP43, GATA5, GBA3, GBX2, GDF10, GJB1, GJB4, GJD3, GLDC, GLDN, GLP1R, GOLGA8O, GP1BB, GPC6, GPR87, GRIA3, GRIN2C, GRM4, GRP, GSTA1, GSTM1, H2AB3, H2AC25, HGD, HHIPL2, HMGCS2, HOXD1, HOXD10, HPCAL4, HS6ST2, HS6ST3, HTR1E, HTR3A, IBSP, IFNE, IGFL2, IGFN1, IGSF1, IL22RA2, IL33R, INMT, IQSEC3, IRS4, IRX2, IRX6, IVL, KCNA1, KCNA2, KCNAB1, KCNJ13, KCNK16, KCNN4, KDM5D, KIF1A, KIF5A, KLK1, KLK10, KLK11, KLK12, KLK3, KLK5, KLK6, KLK7, KLK8, KLRF1, KRABD1, KRT13, KRT14, KRT16, KRT17, KRT5, KRT6A, KRT6B, KRT78, KRTAP2-3, LAMB3, LCN2, LCN6, LGALS7, LGI3, LGR5, LHCGR, LINGO2, LIX1, LRCOL1, LRP1B, LRRTM1, LY6D, LY6G6C, MALRD1, MAPK4, MARCO, MAT1A, MCEMP1, MGAT3, MISP, MMEL1, MMP10, MMP12, MMP13, MMP7, MPPED2, MRO, MROH2A, MS4A15, MSI1, MSLN, MT1F, MT1G, MT1H, MUC1, MUC21, MYBPH, MYO1G, MYOC, NALF2, NAT16, NCAM1, NELL2, NETO1, NEU4, NGFR, NKX2-3, NKX6-1, NLGN4Y, NLRP2, NMU, NOL4, NOX5, NPIPA2, NPIPA8, NPPC, NPW, NPY, NRK, NTS, NUDT11, NUTM2E, OCA2, ODAM, OOEP, OPCML, OR13A1, OR2A42, OR2L13, OR4D10, OR4D6, OTOS, PAX1, PCSK1N, PCSK2, PDLIM4, PDZK1IP1, PDZRN4, PGAM2, PHEX, PIWIL1, PKHD1L1, PKNOX2, PLA2G12B, PLA2G2A, PLA2G2E, PLP1, PNPLA5, PPBP, PPP1R1B, PRB3, PRG2, PRIMA1, PRKG2, PRMT8, PROM1, PRPH2, PRR15, PRR32, PRRT4, PRSS1, PRSS2, PSG1, PSG4, PSG8, PTPRD, PTPRQ, PWP2, RAB27B, RAG2, RAMP1, RASGRF1, RBFOX1, RERGL, RET, RETN, RGS8, RNASE11, RNF183, RPS4Y1, RSPO1, SACK1A, SCGB3A1, SCGN, SCN3A, SDK1, SDR16C5, SEMA3D, SERPINA1, SERPINB2, SERTM1, SEZ6L2, SFN, SFTPA1, SFTPA2, SFTPB, SFTPC, SHISA6, SIGLEC12, SIGLEC6, SIK1, SLC18A3, SLC22A31, SLC26A4, SLC27A6, SLC30A3, SLC34A2, SLC38A4, SLC44A5, SLC4A4, SLC5A7, SLC5A8, SLC6A14, SLC6A20, SLC7A10, SLCO4C1, SLIT1, SLITRK6, SLPI, SMIM24, SMR3A, SNAP91, SORCS1, SOSTDC1, SOX3, SP7, SPESP1, SPMAP2, SPOCK2, SPOCK3, SPON1, SPRR1B, SPX, ST6GALNAC5, STAC, STMN2, STRA6, STXBP5L, SULT4A1, SYNPR, SYT1, SYT12, SYTL5, TACSTD2, TAGLN3, TBC1D3C, TBC1D3D, TBL1Y, TBX22, TBX5, TCEAL2, TCEAL5, TCN1, TDRD9, TECTB, TFF3, TGFBR3L, THBS4, TINCR, TM4SF4, TMEM100, TMEM130, TMEM132C, TMEM139, TMEM163, TMEM215, TMEM59L, TMEM92, TMPRSS11E, TMPRSS4, TMPRSS6, TMSB4Y, TNFRSF6B, TNFSF9, TNS4, TP53TG3D, TPO, TPSD1, TRHR, TRIM29, TRIM63, TRPC5, TSPEAR, TUBB3, UGT3A2, USH1C, USP9Y, UTS2R, UTY, VGLL1, VTCN1, WNT10A, WNT4, WSCD2, XDH, ZCCHC12, ZFP57, ZFY, ZMAT4, ZNF536, ZNF560, ZNF804B
Column: 41467_2019_11415_MOESM6_ESM.xls-top_500_genes-THCA
Caption: in each tumor type and found that many developmental pathways were enriched (Supplementary Data **3**)  Supplementary Data 3

Paper: PMC6687785 (part 3 of 4)
